Paper: PMC7935975
Source: Rummagene, which extracts columns of genes from supplementary tables. Genes are given as human symbols even where the study used another organism, and not in the table's order.

Column: 41598_2021_84761_MOESM1_ESM.docx-1-Gene
Caption: performed using gene-specific forward and reverse primers. Primer sequences are available in Supplementary Table **S2**  Supplementary Information
Genes (41): GAPDH, HMGCS1, DDIT3, ABCG5, FAS, DGAT1, IL22, LIPE, ABCA1, UCP1, DGAT2, HMGCR, MUC13, FGF21, CD36, IL6, LDLR, CD4, CD8A, TJP1, CYP27A1, ABCG8, IL4, ABCB11, IL17A, CYP8B1, SREBF2, LPL, SCD, MUC2, CD163, FOXP3, MRC1, ACOX1, CD19, CCL2, CYP7B1, GPBAR1, MT-ND5, IFNA1, PNPLA2
